Paper: PMC4317399
Gene lists read by software from the paper's tables and supplementary files (Rummagene). Names were converted to human gene symbols, whatever the organism studied; row order is not kept.

Column: v1.xml-Table_1-Name
Genes (43): AGXT, AHCY, AHCYL1, ALDH1L1, ANPEP, ATIC, BHMT, BHMT2, CBS, CDO1, CP, CSAD, CTH, DHFR, FTCD, GAD1, GAD2, GAMT, GART, GATM, GGH, GNMT, GOT1, GPT, GPT2, GSS, IL4I1, MAT1A, MAT2A, MAT2B, MTHFD1, MTHFR, MTHFS, MTR, PHGDH, PIPOX, PPCS, PPIG, PSAT1, PSPH, SDS, SHMT1, TYMS
